Gene lists read by software from the paper's tables and supplementary files (Rummagene). Names were converted to human gene symbols, whatever the organism studied; row order is not kept.

Genes (9): APOL2 APOL3 CCL8 CXCL9 HLA-DRB1 ICAM1 IDO1 IL36G TNFRSF9
Column: molecules-27-01836.nxml--Inflammatory
Caption: of the 96 sample wells. The primers used in this study are listed in **Table 2**  Sequences of the real-time reverse transcription polymerase chain reaction (RT-PCR) primersGAPDHMDC/CCL22TARC/CCL17TNFRSF9CCL8ICAM1IL36GAPOL3APOL2CXCL9HLA-DRB1IDO1

Genes (10): APOL2 APOL3 CCL8 CXCL9 GAPDH HLA-DRB1 ICAM1 IDO1 IL36G TNFRSF9
Column: molecules-27-01836.nxml--Gene

Paper: PMC8954520
